Paper: PMC12024676
Source: Rummagene, which extracts columns of genes from supplementary tables. Genes are given as human symbols even where the study used another organism, and not in the table's order.

Column: biomimetics-10-00233.nxml-Table_4-F; biomimetics-10-00233.nxml-Table_6-F
Genes (11): F11 F10 ATP5PF F2 F7 PIPOX F5 F12 F3 F9 F8
